Gene lists read by software from the paper's tables and supplementary files (Rummagene). Names were converted to human gene symbols, whatever the organism studied; row order is not kept.

Genes (592): GATB, NEU3, GEMIN4, GGA3, THBD, WARS2, RPS15A, RPL18A, TJP3, CYP4X1, SCNN1G, MRPL12, POLR1C, ARHGEF4, EIF3G, CA9, APC2, MRPS21, EIF2S2, GCNT3, NUP43, MRPL32, RPL6, SPRY2, MAP2K2, RPL9, CDC23, SLC38A1, RPL35A, CCNA2, MRPS6, HARS1, MRPS18A, PDHA1, ELOB, TP73, RABEP1, ANGPTL4, EIF3E, MRPL34, LSM7, ST6GALNAC1, MRPS18C, MOGS, RPS4Y1, MRPL11, SIL1, ADRA1B, NOTCH1, LAMA2, SMAD1, MRPL3, EIF4E, WNT2B, TAS2R5, TOB1, HSPB1, LPAR2, CCNA1, MRPS10, IL20RB, CDC25C, SRP19, JUNB, HSPD1, SPRY4, SMPD2, SKIC3, EIF1AX, PIGF, TNFSF9, CISH, EXOSC1, NOTCH3, HDAC3, SF3B5, RPL15, MYH3, PIGV, PPT1, RPS2, MID1, STX10, HLA-DPB1, FBXW11, MAD2L1, ACAP1, GRHPR, POP1, RPL34, IL15RA, LSM4, UBQLN4, RPL17, USE1, SPRY1, DNAJB1, PTGS1, NECTIN1, CAMK2D, CLDN15, ITGA2, NTN1, MARS2, DVL2, RPLP0, ALOX12, UBE2D2, STRAP, ABLIM2, YARS2, RPL19, CCL22, PARVB, EIF2B5, GAA, ASIC1, DCTN4, POLR3D, LARS1, SEMA6B, CXCR1, SLC27A4, TFAP4, HSPA4L, IRF7, EIF4A3, LIMK2, RAB3A, MKNK2, RPSA2, UBE2G1, LDLRAP1, CPT2, PLK1, BMP2, HAP1, SLC6A11, BEST2, EIF3C, C2orf15, MRPL35, GRIN3A, DNASE2, RBM8A, RPS6KB1, PGAM5, RPS12, KCNK5, FOXO3, LSM2, RSL24D1, F11R, DRD2, COL12A1, CERS4, MAP2K6, DPM2, CXCL9, DYNC2H1, CCL27, SLC36A1, VDAC3, GAB2, ANGPT4, ADORA2B, ELAC2, SH3GL1, POP5, POLR1E, EPRS1, RPS18, CST3, RPL5, RPL12, NUP160, SGMS2, PIK3CB, RPS13, ALG3, THOC5, GM2A, CHMP7, VPS25, SF3A2, TNXB, CCNB1, MED16, SCD5, TLR2, PABPC3, ACSBG2, XAB2, GUCY1A1, RPL13A, KARS1, VDR, ACAT1, FZD6, PIN1, CNTN1, IL12A, UBXN6, ITGAE, ESR1, CBLC, EPHA6, RPS24, PAN2, PLA2G12A, CHERP, ITGA10, GABRP, GALNT5, ATP6V1E2, KCNB1, AP1S1, RPL36, RNF125, GEMIN8, PLXNB1, AQP1, SRGAP3, FARSA, CERS6, RPL27, AXIN2, SUMF1, ARRB2, MTREX, MCOLN1, COL4A4, ARPC1A, AP1M2, EPN3, CDC40, MRPL15, PPP2R5D, SLC3A2, CLCA2, KCNJ2, ATP6V1B1, PPT2, MRPL18, UPF1, RASSF5, EXOSC7, RPL22, RPS9, GALNT13, IL20RA, STAT5B, CCND2, POLR3E, PSMB1, ST3GAL4, EXOSC5, NLGN4Y, LPCAT4, PDCD4, MAPKAPK3, PRKX, CD86, RXRB, BAK1, FARS2, ZCCHC7, B4GALT2, RPL37A, MRPL16, POLR1H, RPL35, RHOD, RAN, NARS2, XPOT, VEGFA, SLC27A5, PSMB6, FZR1, HEXB, NKD2, RPL7, PRPF4, RPL23, OCLN, YWHAE, RPS6KA1, WASF1, MRPL28, SLC1A3, BAIAP2, DCPS, PLA2G4B, LPCAT1, VDAC1, TUBB, THOC3, VTCN1, GRK6, LAPTM4B, DIS3L, CLTB, RPL37, MRPL13, PDE5A, XBP1, EIF4EBP1, B3GNT5, MED24, ATF4, SELENOI, EIF3H, GJA1, POLR1B, SNRPD3, RPS25, FGFR3, TP53, CASP1, THOC6, CRB3, UBA52, CCND3, MRPS15, PLA2G4A, BUD31, QRSL1, VARS2, SNRPE, PSAPL1, SEC24B, POGLUT1, GLUD2, MTFMT, COL4A1, SMAD5, NCAM2, POLR3G, ITGB4, CPLX1, DUSP1, CDC20, FARSB, COL21A1, RPS10, EDN1, RPS14, RPL3, DKK1, HLA-DOB, RPL13, AP1B1, IARS1, AP1S3, ME2, B3GNT4, ETS2, HMMR, ZMAT2, LDHB, STX8, PARD6A, F12, POLR2D, CALB1, PHAX, ADRB2, CNOT8, NUP88, RPL38, MAP2K5, ANAPC11, RPP25L, RPL11, F2R, WNT10B, RPP21, PIK3R3, COL2A1, CTSC, RAE1, POLR2E, SEMA3E, FGFR4, PRPF38A, RAD23A, PITX2, CTNNBIP1, POLR2H, PPIL1, SMPD3, ACSL1, FUT3, SKP2, MAPK10, PARS2, UBE2G2, FH, INSR, KLHL13, EXOSC8, FZD10, RAC3, GTF2IRD1, HYAL1, CSF1R, FOXO1, DPAGT1, DBI, TICAM1, PAFAH1B1, CA12, EIF2B3, TXNL4A, LPAR6, ACOX2, CUL7, FAU, FZD5, ATP1A1, MRPL22, RPS21, AP3S2, MRPL14, CDC26, NKD1, GLUL, GHR, RPS23, RPL29, ACSS2, ACACA, HAGHL, ST3GAL3, RBM22, CSNK1A1, GPC4, GABRG2, EXOSC4, TNFRSF21, SPP1, GADD45B, EIF4A2, NECTIN4, ABLIM3, GNA15, POLR2G, TNFRSF10A, GPLD1, RPL22L1, PIAS4, TXNDC5, HNRNPA3, MDH2, DPM3, SPHK1, PYM1, MRPL36, ICAM3, F2RL1, EXOSC2, RPL30, MRPS5, GALNT14, MRPL21, ALOX15B, FRAT2, RPS6KB2, ALDH1B1, TNFSF11, PLA2G4E, PRPF8, ID4, ASAP3, SKP1, XPO5, CAMK2B, MRPL19, MRPL24, SEMA3G, CDC34, PREB, PPP2CA, GEMIN5, TYK2, MYC, RPL31, PPIE, IL18, BIRC3, SEMA3F, ID2, BNIP1, E2F5, KEAP1, RPS3, MRPS11, EPHA1, ALDH7A1, PLD2, SEC31B, RAB11FIP4, NARS1, RPL4, RAB11FIP1, EIF4B, SLC27A6, EPHB3, NAGPA, RPL8, RPS8, RPL10A, RPL32, UNC5B, AARS1, B4GALT5, ATP1B3, MAP2K7, CCL2, ARHGEF6, ABLIM1, RPS15, SOCS7, SLC1A5, SEMA5B, SRP68, THRA, RPS6, LPAR3, GEMIN6, CTNS, RFNG, SRSF7, SAR1B, PLA2G2A, ARFGAP2, CCNB2, SPIRE1, PSD4, HARS2, NUDT16, PLA2G6, EXOSC9, NLRX1, INHBE, MAN2A1, MYH14, PIGL, MRPL4, RARS1, MRPS2, ADCY9, SNRPD1, RUVBL1, MRPL2, CHMP4C, SNU13, NAA38, POLR2F, ALDH3A2, B4GALT4, CLNS1A, SLIT2, PGAP1, RPS27A, RGS2, GLUD1, CNOT6L, SEMA4G, CDKN1B, HSPA9, IL6R, PLPP2, ATP6V0B, HLA-DPA1, CA5B, PPP1R1B, KCNQ5, MRPS9, MRPS7, SCD, EIF3J, MRPL10, SEC11C, ERCC8, YARS1, IMMP2L, RPL14, DDB2, POP7, RPP40
Column: 41598_2017_19010_MOESM15_ESM.xlsx-LN1_vs_LN2-Unnamed_71
Caption: and interactions with the extracellular matrix (ECM) than ZsG cells (Supplementary Tables 7A and **7B**)  Supplementary table 7B

Genes (671): RPS25, ALDH5A1, TAF9, AASDHPPT, RAC3, MOCS1, GART, ACADSB, HMOX2, NDUFS4, TAF7, RPL6, DPM2, ALOX15B, SREBF1, MRPL11, WNT10B, NDUFA13, PLA2G4E, FGFR3, COASY, CAMK2B, NDUFB4, TBP, ATP6V1B1, ADRA1B, POLR3E, SPHK1, HSD17B1, RPL3, GLUD2, FUT3, CYP1A1, ACP3, SHMT2, FDPS, MAP2K6, PSMB1, CDK7, ATP1B3, PEX6, SCD5, FKBP5, CPT2, ACOX2, GPT2, POLG2, MRPL18, PPP2R5D, SFN, ACLY, MRPL34, AK3, SLC1A5, PDE4B, MRPS5, CSF1R, ALOX12, ST3GAL3, PLA2G12A, LPCAT4, B4GALT2, RPL13A, THEM4, ODC1, HSD17B8, SELENOI, GCNT3, NME3, CERS4, GLUD1, ADCY9, ESD, AMD1, TRIT1, RPL9, POLR2D, CBLC, NDUFA2, RSL24D1, DNASE2, RXRB, GOT1, DCTPP1, SDR16C5, EIF4E, MRPL3, CAMKK2, SHMT1, TECR, HEXB, KYAT1, NIT2, AK4, CCNA2, NDUFS5, LDHB, FKBP4, ADRB2, GALNT14, NTPCR, AOC2, RASAL1, RGS2, KCNJ11, MYC, ATP5F1B, MKNK2, SESN2, PLA2G4B, GHR, PRPS2, SLC12A7, PEX11B, NUDT12, PRKAB2, PPCDC, HDDC3, TP73, COL2A1, MPV17L2, MRPL12, NDUFB7, POLR3G, NME2, MRPS18A, FCSK, STX8, GFUS, IMPDH2, GAPDHS, COL12A1, ITGB4, MLST8, RPS14, MTFMT, COL4A1, DUSP1, AP1S1, ATP5MC3, HSD11B2, SORD, ATP5F1D, RPL36, RPL22, PANK3, CA5B, PIGF, RPS21, AKR1D1, UBA52, COX4I1, COQ3, PLA2G6, PNPLA6, IMPDH1, SOD1, ECHDC1, CCNA1, MRPL10, CFTR, PPA1, CDS1, RFNG, LYPLA2, FZD5, RPL11, RPL4, SMPD3, ACSS2, AKR1C1, MRPL24, MRPL2, RPL29, RDH10, MRPL19, PDE5A, GALNT13, MRPS10, DVL2, LPAR2, B3GNT4, ALDH3B2, MRPL16, PGS1, METTL2B, PEX7, NT5C, MDH2, EIF4EBP1, STK11, RPL5, SPP1, UQCRC2, TRIP10, EPHX2, PPA2, NOTCH1, MRPL14, ALDH1L2, SERPINB5, COQ5, SLC5A6, FLAD1, RAB3D, RPS6KB2, DCXR, AK2, OXCT1, ARRB2, GPLD1, MPST, BEST2, SUMF1, DHODH, MRI1, SRM, ADORA2B, MARS2, B4GALT4, NDUFA6, ULK3, FZD6, POLR3D, LPCAT1, MCEE, CLTB, BDH1, SLC27A4, SULT2B1, RPL18A, EIF4B, POLR2E, SLC3A2, NAPRT, PDHA1, GTF2H2C, HMBS, CYB5R1, GATB, POLR2F, BCAT1, RPL31, AHCY, ATP5F1A, NEU3, BCAT2, ATP5MF, ADSL, GTF2H4, ACSL1, UQCRB, GGCT, FOXO1, NDUFS3, ALDH1B1, NDUFS2, PEX11G, CCNH, RAPGEF5, HSPB1, TAF8, F2R, STEAP3, CTNS, RPL35A, HDAC3, RPE65, CLCA2, NME1-NME2, WNT2B, KCNE2, NDUFS8, RPS12, CKMT1A, ENTPD3, ATP1A1, CAMKK1, LYPLA1, MCCC1, EPRS1, ANPEP, TBPL1, RPL10A, NDUFS6, LAMTOR3, LAPTM4B, STAT5B, NME1, GCDH, IL6R, MCOLN1, DDB2, PGLS, PCCB, HYAL3, ME2, NUDT5, OXSM, MCAT, PPOX, CTSC, RPS18, SLC19A1, PIGL, PCCA, HYAL1, PTGS1, SMPD2, ATP5PD, TKT, POLR2H, THRA, KYAT3, MCCC2, PRKAR1B, AMACR, ITGA10, SLC2A4, NDUFS7, GSTA4, NAGPA, TP53, CST3, NT5M, HOGA1, TAF11, GOT2, PNLIPRP3, ATP5ME, GUCY1A1, GCAT, MRPS6, RPS15, MRPS21, MBOAT1, MAPKAPK3, SCLY, RPSA2, POLR1B, GGA3, RPL15, ELOVL6, UQCRC1, ALG3, CCNB2, GALNT5, MRPS9, COX6C, CAD, RPS23, GMDS, AP1B1, USE1, NDUFA10, NDUFA11, MVD, PGAP1, CYC1, SDHB, RPL7, ITGA2, GNA15, COX8A, MRPS11, CHSY3, FASN, FECH, CSAD, PDXP, DPM3, NOTCH3, GSS, ELOB, PLPP2, MTHFD2, HADH, KCNK5, GCLC, PNPLA4, MAT2B, DOT1L, APRT, CDC37, TLR2, RPS4Y1, CHEK2, IDH3B, GTF2IRD1, UQCRQ, ASNS, NDUFB10, ACSBG2, ATP5MC1, MRPS18C, RPL34, MMACHC, NDUFAB1, GM2A, PRKAG1, ITPA, ST6GALNAC1, GAA, RPS6, RPS2, ACOT7, RPL37A, PPM1D, CD82, ATP5PO, UPP1, ATP6V0B, RPL19, RPS15A, CAMK2D, ISYNA1, SESN1, CA9, MYB, GAB2, ATIC, RPS6KA1, PEX16, RPL38, GPD1L, AKR1A1, LAMA2, CCND3, MAPK10, COX5B, COX7C, ALPP, RPL35, ACSS3, CDKN1B, ADH5, UQCR10, PTGES2, PAFAH1B1, MAPT, EDN1, RETSAT, DHRS9, PRDX6, RPL37, MED16, MMAB, POLR2G, COL4A4, TNXB, AGPAT3, CTU2, CAB39L, MRPL35, HYAL2, GNPDA1, PNPO, B4GALT5, SLC19A2, PIGV, EEF2, MTHFD1L, ST3GAL4, MOCS2, PCYT2, MRPL21, CCNB1, HSD3B7, RPLP0, ENTPD1, CMBL, BCL2L11, CERS6, CYP2U1, CA12, UCK2, PFKM, COX10, UST, LTA4H, ANGPTL4, GGT6, MTHFD2L, PSAT1, SUCLA2, FH, PSPH, SUCLG1, MED24, NDUFB9, RPL27, GSTO2, B3GNT5, NNMT, DECR2, B3GAT3, ECSIT, PPP2CA, TPK1, FAU, RPL32, PEMT, RPS13, PSMB6, POLR1C, RPS6KB1, PDSS1, ULK2, PFAS, AP1M2, CTPS2, LIPT1, AQP1, DERA, ATP5F1C, MRPL22, HAGHL, MCL1, LIPG, CCND2, PIK3R3, TXNRD3, SGMS2, MRPL32, SLC25A17, SCD, NAGS, MAP2K5, RPS9, MECR, GSTP1, MRPL28, AKR1C3, NFS1, RPS24, ENTPD2, MOGS, RASSF5, DBT, ATP6V1E2, RPS8, RGL2, UQCRH, ALDH3A2, NDUFA8, TAF5, SLC27A6, HIBCH, ATP5PB, PPT2, SAT2, NDUFA7, PPT1, CYP27B1, CCNG1, FZD10, MRPL4, MAN2A1, RPL13, GADD45B, RPL17, TAF4B, BPGM, ELOVL7, PAPSS1, VDAC1, PYCR1, MRPL13, MRPS15, FGFR4, ESR1, MRPS2, AFMID, AP3S2, RPL12, NDUFV1, ZMAT3, HSD17B4, ACSM3, ANGPT4, SRD5A3, RPL22L1, ATP5F1E, PRKX, QRSL1, NDUFC1, VDAC3, ATF4, COL21A1, MRPL15, MRPS7, KCNJ2, MAP2K2, POGLUT1, LPAR6, STX10, STK3, IMPA2, DDIT4, ALAS1, RPS27A, ECI1, PLA2G2A, RAB3A, RDH16, POLR1E, GMPR, TXNDC12, GTF2H2, NDUFB5, ECI2, TRMU, MIF, RPL8, PSAPL1, RAB27B, LPIN1, DPAGT1, BNIP1, NDUFV2, UQCR11, PLA2G4A, INSR, VEGFA, ACAT1, FOXO3, PEX5, SLC4A5, YWHAE, PLD2, C2orf15, RPL14, SAT1, AASS, COX5A, PIK3CB, CYP39A1, MAP2K7, PDSS2, ETS2, NDUFV3, SLC27A5, RPS3, RPL30, ALDH1A1, UGT1A6, DBI, MPV17, MRPL36, GLUL, GALK1, LIAS, KHK, NUDT16, AP1S3, ACACA, SLC5A1, HS6ST1, PNPLA3, PRUNE1, SLC36A1, NUDT2, ALDH7A1, POLR1H, RPL23, LPAR3, ADPRM, SETDB2, RPS10, PERP, GRHPR
Column: 41598_2017_19010_MOESM15_ESM.xlsx-LN1_vs_LN2-Unnamed_73
Caption: and interactions with the extracellular matrix (ECM) than ZsG cells (Supplementary Tables 7A and **7B**)  Supplementary table 7B

Genes (330): CDC26, PPP2CA, COLEC11, RPL19, RPS10, RPL13, FOXO1, MID1, RPLP0, MRPL36, WDR3, MRPL16, RPL10A, FZD10, GADD45B, CCL27, CCL2, HLA-DOB, C2orf15, RPL3, CASP6, CASP1, TCOF1, RPL29, POLR1C, BIRC3, SOX2, POLR2H, RPL37A, MDN1, FGFR3, F2R, UTP6, NECTIN1, IMPA2, MAP2K2, ANAPC11, RPS6KB2, WNT2B, ERCC8, YWHAE, TREM2, RPL22, VEGFA, MAP2K6, HLA-DPB1, FBXW11, PLPP2, MRPS15, ENDOG, SPHK1, SPRY2, RPL34, NOB1, IMMP2L, F11R, RPL14, TAF9, MRPS11, PIK3R3, SPRY4, RPL36, RAB11FIP4, PLD2, STK11, JUNB, ARPC1A, ATG4B, POLR3D, IL18, DFFB, UBE2G2, FOXO3, MRPL4, GUCY1A1, RXRB, CCND3, RAB11FIP1, MRPL11, RIOK2, PTGS1, THBD, PLA2G6, RPS24, RSL24D1, RABEP1, RPS23, CDC34, MRPS21, NKD1, MRPL10, CD86, NLRX1, ACAP1, TYK2, RPL18A, RPL13A, GAB2, ATP6V1E2, HDAC3, MRPL24, RPL9, DVL2, SOCS7, TLR2, CCL22, POLR3G, ESR1, MRPL34, RPL35, COL4A4, COL2A1, MRPS7, NHP2, MARCO, RPL15, MRPS18C, CHMP7, PRKAG1, VPS25, PIK3CB, MYC, MRPL18, MRPL14, RPSA2, IL6R, UTP15, FZD5, PLA2G4B, TNXB, INHBE, NOTCH1, RFXANK, PRKAB2, CD9, PIN1, CDC23, RPS15A, RPS6KB1, MRPS9, MRPL35, TNFRSF21, RPL31, RPL35A, MRPL12, MRPL28, REXO1, FGFR4, RAC3, CLTB, PLA2G4E, TEAD4, ELOB, RPL37, CXCR1, WDR36, NOP10, ITGA10, CDC20, F12, ACSL1, POLR2F, CUL7, CCND2, RPL12, RPS25, ATP1A1, RPS2, THRA, APC2, RASSF6, PARD6A, UTP4, AXIN2, KLHL13, HSPA4, RPL32, RPL4, IL15RA, RPP40, RPP25L, MED24, TUBB, ATP6V1B1, LIMK2, CISH, CLDN15, ACSBG2, COL4A1, GRK6, CXCL9, RPL23, IL20RB, ITGA2, PRKX, SRP68, NLGN4Y, SMAD1, ATF4, MRPS6, OCLN, SH3GL1, NOP56, RPL27, IRF7, ARRB2, UBA52, STK3, ANPEP, MED16, PLA2G4A, MICB, RPS15, PSD4, FZD6, UBE2D2, RPS4Y1, PIAS4, CDS1, TICAM1, ICAM3, RPS21, SEC11C, SLC2A4, ITGB4, POLR2E, SNU13, MRPS2, PRKAR1B, RNF125, IL20RA, MRPL22, ATP1B3, MRPL2, RPL38, CAMKK1, GNL3, RASSF5, NF2, CSF1R, MRPL13, RPS18, LAMA2, GAR1, TBL3, ATG4D, EPN3, MRPS10, SPRY1, ATG4C, RPS12, CHMP4C, RPL6, MRPL32, RPL17, RPS9, TNFRSF10A, LDLRAP1, CAMKK2, DAPP1, CLEC7A, TP73, KEAP1, RPL11, MRPL3, ASAP3, MICA, RPS27A, UBE2G1, MRPS5, ADRB2, RPS13, IMP3, RAN, ADCY9, STAT5B, RPS3, CNTN1, EDN1, TNFSF9, DDB2, MRPS18A, FZR1, RPS14, VTCN1, NOTCH3, POP1, MAP2K7, ULK2, WNT10B, POLR3E, MRPL19, RPL5, HMMR, RPS6, TP53, WASF1, MRPL15, DYNC2H1, CBLC, HLA-DPA1, RAET1G, RIOK1, ARFGAP2, SKP1, NFYB, RPL22L1, RPL30, MRPL21, NCAM2, SKP2, FAU, RPL7, SPP1, MAPK10, SRP19, ULK3, POP5, BMP2, RAET1E, RPS8, ATP6V0B, IL12A, GHR, IMP4, ID2, PGAM5, TNFSF11, RPL8, POP7
Column: 41598_2017_19010_MOESM15_ESM.xlsx-LN1_vs_LN2-Unnamed_75
Caption: and interactions with the extracellular matrix (ECM) than ZsG cells (Supplementary Tables 7A and **7B**)  Supplementary table 7B

Genes (115): AXIN2, TBP, SKP2, PIK3R3, SERPINB5, TLR2, CCND3, FZD6, FZD5, MSH3, HDAC5, FH, LAMA2, MYC, HDAC3, GSTP1, TBPL1, VDAC3, EIF4EBP1, VEGFA, BCL2L11, SPINT1, RPS6, MAPK10, ETV1, UGT1A6, MRPS18B, STAT5B, BCR, ZBTB16, JUP, ESR1, NOTCH3, SMAD1, RPS6KB1, COL4A1, BIRC3, ARHGEF6, GSTA4, H2BC5, RXRB, DOT1L, GTF2H2C, MAP2K2, MCL1, E2F2, SOX4, CSF1R, CYP1A1, BAK1, APC2, GAB2, FGFR3, LDB1, CEBPA, NOTCH1, RAC3, GTF2H2, EIF4B, RPS6KB2, RASSF5, KYAT3, COL21A1, CAMK2D, ELOB, DVL2, TFAP4, MEIS1, COL4A4, CDC25C, ATF4, CKS2, WNT2B, DDIT4, SUPT3H, KYAT1, PIK3CB, FOXO3, ETV4, IRF7, BMP2, CDC20, BCL6, GTF2H4, GSTO2, PRKX, CCNA1, FOXO1, CAMK2B, SPRY2, FZD10, CDKN1B, TRAF4, CCND2, PDCD4, ST14, CCNA2, DNAJA3, TNXB, MLLT3, TP53, NUPR1, ITGA2, CD86, MLLT1, TCF3, CCNG1, ID2, DAPK2, ADH5, GLI1, YWHAE, WNT10B, ALDH3B2, CBLC
Column: 41598_2017_19010_MOESM15_ESM.xlsx-LN1_vs_LN2-Unnamed_77
Caption: and interactions with the extracellular matrix (ECM) than ZsG cells (Supplementary Tables 7A and **7B**)  Supplementary table 7B

Genes (267): NDUFS2, ATP5PB, MAP2K2, CCL2, HDAC5, H2AZ1, KLC4, RANBP3, NDUFV2, ENTPD1, PPP2CA, FZD10, VDAC1, NLRX1, CLTB, POLI, NDUFS8, RFXANK, PER1, CFTR, ATP6V1E2, UQCRC2, HTRA2, PRKAG1, MYH14, ENTPD3, PALB2, POLR3E, C1QBP, POLR2H, INSR, THOP1, MYC, IL12A, GUCY1A1, NDUFA11, UBE2G1, HLA-DOB, PTTG1, ARRB2, SPHK1, SRSF7, POLH, TOP3B, RORC, POLR3D, DSP, TOP3A, VDR, BUB1B, ITGA10, BHLHA15, CDC26, NDUFA2, DNAJB1, ARPC1A, FDPS, IL6R, TNNT2, DVL2, WASF1, PTMA, NFYB, CCND2, COL2A1, FBXW11, SOD1, SKP1, MYB, HSPD1, CEBPA, NDUFB10, CBLC, COX5B, ATP5PD, EIF3H, SLC2A4, TNFRSF10A, BCL2L11, TP53, NDUFS3, NDUFA8, GPS2, SAR1B, TICAM1, EIF3E, CRTC1, TERT, RAC3, ATP5F1A, AKAP8L, BIRC3, GABRG2, IL15RA, PTPRZ1, UQCRQ, ATP5MC3, HSPB1, GNA15, COL4A1, NDUFC1, TP73, GJA1, NDUFS6, PTPRN2, FAAP100, POLR2G, COX4I1, STAT5B, PIK3R3, GABRP, SERPINB13, CDC20, SREBF1, TMPRSS13, POLR2E, TAF4B, NDUFA7, CPSF4, DSC2, LAMA2, HLA-DPA1, MACROH2A1, WNT2B, TNFSF11, NUCLEOLIN, E2F2, NDUFAB1, TAF5, ADCY9, ATF3, ATP5F1C, NDUFA10, PRKAB2, PMS2, NDUFV1, NDUFS7, RACK1, PLA2G4B, ATP5F1E, ATP6V0B, CAMK2D, COX6C, ATP6V1B1, SDHB, COX7C, RAE1, NDUFB9, ATP5MC1, FANCE, DRD2, NDUFB7, DYNC2H1, HDAC3, WNT10B, NDUFB5, TUBB, CLDN15, YWHAE, PDE4B, RPS6KA1, HSPA9, NDUFB4, CAMK2B, MAPK10, CDKN1B, TMPRSS4, COX5A, COX8A, F11R, SNRPD1, NDUFS5, ANAPC11, UQCR11, RPA1, EME1, UQCRH, NDUFA6, PRKX, SEPTIN1, UBE2G2, JUP, HBA1, FZD5, CYP27B1, IL18, CSK, SNRPD3, VDAC3, NDUFV3, NAE1, SEPTIN8, POLR2D, MAD2L1, ITGB4, CDK5R1, CYC1, CXCR1, NECTIN1, DCTN4, TCF3, NDUFA13, MAP2K6, TYK2, CAMKK2, GRK6, ETS2, CLEC7A, IRF7, APC2, CHEK2, CCNA1, PLA2G4E, OCLN, H2BC5, CD86, GPR37, ATP5PO, HAP1, EPX, KCNJ11, FAN1, MAPT, COL4A4, MAP2K7, UQCRC1, DDB2, VEGFA, ATRIP, CCND3, FZD6, UQCRB, NDUFS4, XBP1, POLR2F, NCAM2, ATP5F1B, UQCR10, F2RL1, CDC34, CASP1, GTF2IRD1, TBP, CCNA2, CCNB2, RAN, HLA-DPB1, POLR1C, ADORA2B, SKP2, NOTCH1, PLA2G4A, PIK3CB, UBE2D2, POLR3G, CDC23, KPNA2, TOMM40L, GRIN3A, SLC29A1, ATF4, ATP5F1D, CAMKK1, PPP1R1B, TBPL1, ITGA2, TLR2
Column: 41598_2017_19010_MOESM15_ESM.xlsx-LN1_vs_LN2-Unnamed_79
Caption: and interactions with the extracellular matrix (ECM) than ZsG cells (Supplementary Tables 7A and **7B**)  Supplementary table 7B

Genes (514): AKT3, HBEGF, MAP3K2, CYP11A1, MECOM, IRAK4, ENO2, CREB5, NAPA, LHB, BRAF, STX2, TAF9B, HRH1, ERCC2, MCM5, RYR1, PAK2, CACNG7, ATP6V0A4, MTM1, CCNE2, PORCN, OSMR, PIP4K2B, STAT6, E2F1, CSF2, MED12, DAAM2, PLTP, ILK, DUSP8, MGLL, MED14, IKBKG, CYP2J2, ATP2B1, WNT5A, NRG1, STK4, MLKL, GNB4, MAGI3, CAMK4, ITPR2, SYNJ2, ACSL4, FBXO43, CCND1, RRAS, P2RY1, AKT1S1, PIP5K1A, PXN, PDK1, IL13RA1, SLC16A2, TIMP1, ITCH, GABRA3, NCOA1, PLCD1, ATP2B4, CDS2, SMC3, FZD1, ATG12, LYN, INHBA, LAMA3, PPP3CB, CD47, STAT5A, CACNA2D4, ACTB, CPEB1, TAF15, PRKAA1, PAK4, GYS1, TAOK1, MAPKAPK2, COL4A6, DUSP3, BCL10, GNG10, PRKCE, FOSL1, SNAP25, PTGER3, ATP6V0E2, PIK3AP1, OXTR, PPP2R1A, CHRM3, GNA12, LAMA4, RASA3, OLR1, NRAS, MAP2K1, CTNNB1, CSNK1G1, KIT, TBXA2R, SOCS5, CXCL2, SORBS1, RBL1, FN1, TLN2, PDGFD, TAB3, CXCL8, IFNAR1, PGK1, GNAO1, FBXL3, GUCY1A2, ATM, SPHK2, RRAGB, TNFRSF1A, CPT1B, NF1, LCK, CDC27, SMC1A, RRAGC, HSP90B1, SIPA1L2, TP53BP2, SERPINE1, BID, AP2A2, BAX, CASP8, TCF7L1, THBS2, GNB5, TEAD1, ATP2A2, MAPK8IP1, CCNE1, IGFBP3, PRKAG2, NFKB2, DUSP9, TEAD2, LAMB3, MYLK, THBS3, NOD2, CBL, VASP, GNAL, STAG2, MAP4K4, CDC14B, MOB1B, YWHAB, GNAS, SLC16A10, PPM1B, TH, MAPK11, EHHADH, MAP3K11, RAC1, FZD2, STK36, PAK3, CACNA2D1, PTGFR, GNAI2, WNT3A, AR, ITGA11, SHISA5, FADS2, IL18R1, FPR1, ITGA7, PRKCA, PTCH1, CUL2, JAK1, TAF1, SENP2, FZD7, RORA, HDAC1, AKT2, DUSP2, THRB, PDGFB, IFNAR2, NLK, TNFAIP3, TRAF1, PPARA, ARAF, ATP6V1E1, IL6, SHC3, IL23A, PPP3R1, COL5A1, DGKG, IL2RG, CYP7B1, ITGA3, BTC, ATP6V1H, PLA2G4C, MYD88, PPP2R5B, LIFR, MED13L, SMAD6, TNNC2, PRLR, CLTC, WNT6, ADRA1D, PPP2R3A, RELB, TAF10, PRKACB, COL11A1, RIPK1, RGL1, PKN1, PLCG1, MAGI2, BMP8B, STAT2, MAPK3, SMC1B, GNG11, SYNJ1, ACVR1C, LEPR, NFATC2, NTF3, TNFRSF11A, STAT1, TRADD, RASAL2, FGF5, AGRN, APAF1, CD40, LAMC2, ETS1, PRKCQ, RAPGEF1, JAK2, ATP6V0C, KL, ELK1, CDC16, BDNF, RAB5B, STX3, COL6A2, FZD9, WNT16, ADCY7, EREG, ULK1, RPS6KA3, CREB3L2, PIK3CA, NFKBIE, HMOX1, RASA2, TRAF2, IL6ST, TCF7, PTK2, STX1B, TGFB1, VEGFC, RAPGEF2, SLC27A1, CDC42, CDC45, DGKI, CAT, DLG1, WNT3, COL1A2, BMPR1B, MAPK7, IL1A, TBC1D1, TIAM1, STAM, TAF1L, ALOX5, SDC4, SLC8A1, COL6A1, CACNA1B, TAF6, RELA, JAK3, RAB23, ADCY6, PIK3C2A, LPAR1, WEE1, MAP4K2, GABRA2, LATS2, XIAP, ITGAV, CCN2, WTIP, BCL3, PMAIP1, NCOA2, ITGB1, ORAI2, IRAK1, RAG1, DAGLA, CDK6, RALB, MOB1A, IL11, RB1, SLC27A2, ABL2, NGF, IFNGR2, MAD1L1, ATP6V0D2, TCIRG1, CACNB4, ITGA4, BAMBI, TF, PRKCD, PTPRR, GNG4, FZD8, VAV2, SMAD7, PLCB1, CXCL3, CLTA, TNC, GTF2F2, CXCL1, IL1R1, PDGFA, ATF2, SIPA1L3, RAB5A, CASP7, PFKFB4, SMURF2, FLNB, MAPK8IP3, FLNC, TGFB2, MET, TSC2, MYLK4, PPP2CB, CPT1C, RHOA, PDGFC, DLG2, PIK3CD, COL27A1, INPP5J, ITGB7, BMPR2, INPPL1, HHIP, BIRC2, RAP1B, INPP4B, FYN, STRADB, LIPE, LPAR4, STXBP1, COL5A3, MAPK14, ACACB, PIP4K2A, ITGA1, FLNA, TAB2, SGO1, PLAU, LAMC1, RCAN2, ALDOA, CSF1, ICAM1, CRY1, RAP1A, GLI2, S1PR1, AP2S1, RRAGD, SOCS1, PFKFB3, COL3A1, CACNA2D3, TEC, YWHAH, TNF, PFN4, RASGRF1, CD44, PLCD3, ITGA2B, BPNT2, AGAP2, TAOK2, WNT7B, IMPA1, TBK1, IGF1R, PKN3, PLCB4, WNT9A, ROCK2, ATP1B1, KAT2B, TCF7L2, GAS1, FOXO6, CACNA1C, FZD4, CACNB3, FYB1, CREB1, DCN, CREB3L1, SMURF1, RAC2, BNIP3, IL7, RICTOR, NGFR, SIPA1, FGFR2, LEF1, VANGL1, MAP3K12, FAAH, LTBP1, KSR1, VANGL2, SCP2, PTAFR, COL5A2, ITGB2, AP2A1, DNM1, STAG3, HTR2C, PLCB3, DLG4, EGLN2, GTSE1, MMP2, TGFBR2, PRKAA2, CRKL, MAPK8IP2, TAF13, INPP1, PTGS2, CLCF1, CLTCL1, SPRED3, PDGFRB, CACNG8, COL6A3, NFKBIB, NSF, TRAF6, AMOT, PIP4K2C, MRAS, CD8A, WNT5B, PLCE1, STAM2, SIN3A, PKN2, STIM1, FGF2, TFRC, NTRK2, SESN3, IL7R, CACNA1S, CXCL12, ACVR1, OCRL, GYS2, GRIN2D, SPRED1, CD38
Column: 41598_2017_19010_MOESM15_ESM.xlsx-LN1_vs_LN2-Unnamed_81
Caption: and interactions with the extracellular matrix (ECM) than ZsG cells (Supplementary Tables 7A and **7B**)  Supplementary table 7B

Genes (378): ATP1B1, PDGFD, FPR1, PXN, SHC3, FLNC, NCOA1, LCK, PIP5K1A, SLC27A1, PGK1, CDC45, KIT, CPT1B, BTC, PRKCQ, BMPR1B, PPP2CB, ITPR2, CACNB3, FGF2, NLK, CACNA2D4, WNT3, PDGFRB, PRKAA2, HDAC1, RCAN2, ILK, RAPGEF1, BAMBI, TIAM1, STAT5A, ATG12, NFKBIE, PREX1, CD40, CTNNB1, MED12, TSC2, CXCL8, GNG10, CASP8, SCP2, FOXO6, NRG1, RHOA, RELB, JAK3, SIPA1L2, DLG4, TAB2, PLCB3, MED14, RALB, IKBKG, INPP1, PRKAG2, CACNA2D1, DUSP9, TEAD2, PLCG1, ADCY7, STAT2, SYNJ2, ULK1, TP53BP2, PRKAA1, MOB1A, YWHAB, EREG, GNB5, RPS6KA3, ABL2, RRAGD, MAPK8IP1, MLKL, BNIP3, NOD2, LIPE, MTM1, INPP5J, VANGL2, WEE1, AKT2, PDGFB, FYB1, EHHADH, SMC1B, MAPK14, IL7R, FLOT2, AKT3, RAB5A, AKT1S1, CCNE1, WNT6, IL1A, PLCE1, CPT1C, IRAK4, CAT, CDC27, MET, CDC14B, SLC27A2, PORCN, PDE3B, ELK1, MCM5, CCNE2, CCL26, RGL1, CDC16, FLNB, SOCS5, RRAGB, ICAM1, DGKI, LEF1, SORBS1, RASGRF1, LATS2, PIK3CA, PPP1R3F, PFN4, PIK3CD, BIRC2, CREB3L1, MAP4K4, TCF7, OCRL, CXCL3, LHB, STK4, NFKB2, PPARA, PLA2G4C, PTGS2, CSF2, ITGA2B, YWHAH, TNFRSF1A, VAV2, RAB5B, PTPRR, DAAM2, MYD88, SMC3, P2RY1, NGFR, IL6, BRAF, TRAF2, PDGFC, NFKBIB, ITGAV, TRADD, PDGFA, RAC1, TIMP1, FZD8, PPP1R3C, PAK3, TNFAIP3, CASP7, PRKCA, ETS1, RRAGC, PRKAR1A, RRAS, PIP4K2C, TNF, WNT7B, LPAR4, TAOK1, TGFB2, TBK1, JAK2, PRKACB, MECOM, NRAS, VEGFC, PIK3C2A, S1PR1, MAPK7, DUSP2, PRKCE, RBL1, RAG1, SENP2, TCF7L1, GYS2, WNT3A, LYN, GNG11, PIP4K2A, CDK6, TEC, CDS2, MAGI3, PLTP, SMC1A, E2F1, FZD1, CREB5, BDNF, GRK3, ENO2, FLNA, TRAF1, TCF7L2, CSF1, AGAP2, GNA12, INPP4B, MAPK11, CXCL12, HMOX1, BMPR2, MAP3K12, FOSL1, SYNJ1, TFRC, ACACB, PLCD3, HSP90B1, FZD7, STAT1, TEAD1, SLC16A2, TF, CREB3L2, PRKAR2B, PTK2, FZD2, CBL, VASP, MAP3K11, SPHK2, TGFB1, MRAS, BMP8B, DLG1, ITCH, WNT5A, PAK2, TH, NCOA2, MAPK3, DUSP3, MAPKAPK2, GNAS, TAOK2, IL18R1, RHOQ, IRAK1, WNT16, MAD1L1, NTF3, NGF, CACNG8, HBEGF, CACNA1S, WNT5B, FADS2, CACNA1C, PPM1B, TRAF6, KAT2B, RIPK1, CXCL1, NF1, STAG2, DUSP8, RELA, MAP3K2, ITGB1, FZD4, CUL2, SIN3A, MED13L, CCN2, MMP2, RASA3, PDK1, LPAR1, RAP1B, IL1R1, SIPA1L3, KSR1, THRB, CXCL2, XIAP, FGF5, BCL10, BCL3, ACTB, GNB4, SERPINE1, RASAL2, IFNGR2, PAK4, ATF2, ADCY6, PLCB1, OLR1, NFATC2, INPPL1, PRKCD, DGKG, GNAO1, RAC2, ALDOA, CCR7, TAB3, PLCB4, AMOT, FGFR2, NTRK2, RICTOR, ACSL4, SOCS1, MAPK8IP2, BPNT2, MAGI2, CCND1, VANGL1, MAPK8IP3, GNAI2, TGFBR2, TNFRSF11A, ITGB2, FZD9, CACNB4, ARAF, RASA2, RAPGEF2, DLG2, CACNA1B, RB1, PLCD1, PLAU, PPP2R1A, GRK5, GYS1, WTIP, CREB1, SIPA1, FYN, PFKFB4, TLN2, WNT9A, PRLR, SMAD7, PIP4K2B, CRKL, CDC42, MAP2K1, EGLN2, GLI2, CD8A, PPP3R1, MAP4K2, ROCK2, ATP2A2, MOB1B, PFKFB3, GNG4, CACNA2D3, IGF1R, ATM, PPP3CB, SLC16A10, RAP1A, PPP1R3B, CACNG7, IMPA1
Column: 41598_2017_19010_MOESM15_ESM.xlsx-LN1_vs_LN2-Unnamed_83
Caption: and interactions with the extracellular matrix (ECM) than ZsG cells (Supplementary Tables 7A and **7B**)  Supplementary table 7B

Genes (436): FZD2, DCLRE1C, DGKG, ITGB7, BEX3, THOC2, GCLM, PGK1, NCAM1, HLA-DQB1, CADM1, CDH2, MED12, VCAN, MOB1A, PIK3AP1, GSTM4, CD8A, TEAD1, HERC4, ADCY7, CRKL, FRS2, WNT5B, NOD2, ATF2, ALDH1A3, WTIP, UBA1, ATG4A, BDNF, XRCC1, DGKI, UBA6, NLK, PRKAA2, SYNJ2, CSF2, BMPR2, CUL4B, CXCL3, GRK5, TGFB2, GSTM3, STK4, IRAK4, HPRT1, NRCAM, PARP4, ITGB2, ABCA1, CAT, ATG12, CAMK4, RAG1, NXT2, GUSB, NEDD4L, GTSE1, NLRP1, RAPGEF1, WWP1, SMURF2, CCNE2, ATG5, IRAK3, CREB3L2, SF3B1, CREB3L1, ATP1B1, CCND1, MAOA, PAK2, IL18R1, CDC14B, GNAI2, SELPLG, SF3B4, SHISA5, EGLN2, TNFRSF11A, MGRN1, RPA3, CREB1, HNRNPU, BMPR1B, STAT1, PIP4K2C, LHB, BPNT2, BIRC2, FZD7, PRKCD, PML, CREB5, CDA, PRKCE, GGT5, SYNJ1, RFK, CASP8, IL1RAP, PLCE1, PTK2, PMAIP1, SMC1A, PLCB3, CXCL12, TFRC, RHOBTB1, FZD8, TCF7, STAT5A, RAC1, PPP2CB, RAP1B, ITGA4, IL1A, TIAM1, ARAF, ITCH, MYD88, PRLR, CD72, WNT3A, TP53BP2, PLCG1, UBA2, PSEN2, ENPP1, GNG10, ALDOA, FZD4, UBE2A, GNG11, CDS2, MOB1B, IMPA1, SMC1B, CD81, WNT16, ICAM1, PIK3CD, NLRP3, CXCL1, CASP7, CYP2S1, ATP2A2, MCM5, UBE2W, NCBP1, BLVRB, U2AF2, PRKAA1, AMOT, L1CAM, PRKAG2, UBA7, LYN, SOCS1, WNT7B, ITPR2, TRAF1, AKT2, MAVS, LCK, TBK1, PAK4, S1PR1, CAPN2, GLG1, ATG7, CCN2, PIP4K2B, STAT2, LATS2, HDAC1, BAX, MLKL, PIP4K2A, PREX1, LAP3, TCF7L1, FZD9, DLG4, PYCARD, TREX1, FYN, STAG2, NEO1, CTNNB1, SPN, PLCD3, CD274, CDC45, PAK3, IRAK2, CD22, TRIP12, ABCB1, FMO5, BID, CDC16, NFKBIE, THRB, PXN, POLR2L, IGF1R, RBMX, RPS6KA3, AKT3, PIK3CA, CARD8, CNTNAP1, BMP8B, CSF1, ADCY6, IL6, PFKFB3, INPP4B, RAP1A, MAPK11, TSC2, TEAD2, NOD1, HSP90B1, ERCC1, NTNG2, CARD9, SNRNP27, PTGS2, PPP2R3A, OCRL, SRSF9, ITGB1, JAK2, TH, SRSF1, MAPK14, FOXO6, WNT3, ITGAV, MED14, SH2B3, ABCC9, KAT2B, PLCB1, GGT1, MAP2K1, ERBIN, INPP1, YWHAB, SESN3, LIG4, SHC3, YWHAH, SMG5, NRAS, INPP5J, NGF, SMC3, PRKAR1A, CETN2, WNT9A, G6PD, MAGI2, PRKCA, PCBP1, IFITM1, KIDINS220, GNB5, BCL3, HLA-C, PLCB4, TEC, PRKCQ, CSTF2, E2F1, POLM, GRK3, DLG1, ERCC2, DLG2, ULK1, PLCD1, CLDN23, ACP5, TRAF6, CD40, ENO2, TAB2, CCL26, NEDD4, NEIL1, NLGN2, SORT1, WEE1, NAT1, PLA2G4C, JAM3, TNFRSF1A, PLAU, TRAF2, IRAK1, MED13L, TGFBR2, BRAF, RRM1, TRADD, VAV2, CCNE1, RELB, VEGFC, LIG1, TNF, RAC2, ATM, STING1, PDK1, TRIM37, PVR, TCF7L2, TAB3, NFKB2, HLA-A, APAF1, SERPINE1, HMOX1, NFKBIB, GNG4, SLC16A2, DHDH, IKBKG, PRPF3, SYMPK, ABCA7, ERCC5, APEX2, IGFBP3, MAGED1, NCOA2, IL7R, UBE2Z, HERC3, KLHL9, RCAN2, BCL10, IL1R1, CXCL2, NGFR, PIK3C2A, ACTB, MAG, GPX8, CUL2, PRKAR2B, CXCL8, UBE2Q2, TIMP1, RELA, PPP2R5B, FZD1, SAE1, CCR7, CDC27, TGFB1, NTRK2, CDC42, SDC2, MSH2, JAK3, RHOA, SOCS5, PPP2R1A, CLDN9, SELL, POLD1, RIPK1, SLC16A10, NEGR1, MAPK7, SMAD7, DET1, CDK6, PABPC5, NECTIN3, INPPL1, IRF3, MTM1, ABCD1, SIN3A, WNT5A, BNIP3, FMO4, NRXN2, PPP3R1, PFKFB4, MAPK3, NECTIN2, PDCD1LG2, TNFAIP3, SDC3, PRKACB, NFATC2, CBL, UPF3B, CDH15, PPP3CB, MAD1L1, PTPRM, TF, SRSF2, SDC4, MGST2, IKBKE, HLA-B, ROCK2, XIAP, GNB4, SMURF1, RB1, MAPKAPK2, CADM3, GLI2, AOX1, LEF1, POLD4, PIP5K1A, PRPF31, NCOA1, RBL1, IFNGR2, AGAP2, NTF3, WNT6, AQR
Column: 41598_2017_19010_MOESM15_ESM.xlsx-LN1_vs_LN2-Unnamed_85
Caption: and interactions with the extracellular matrix (ECM) than ZsG cells (Supplementary Tables 7A and **7B**)  Supplementary table 7B

Genes (278): WNT7B, POLD1, PGM1, VASP, WNT5B, RAPGEF2, ADCY7, CDK6, ALDOA, STAT5A, SMC3, MAP2K1, CDA, CPEB1, PLTP, ADA, GNAS, EREG, SGO1, YWHAB, UAP1, UGDH, GFPT1, AR, STAG2, FGF5, TCF7L1, P2RY1, VAV2, BMPR1B, CDC14B, ULK1, RPE, NLK, CDC45, FADS2, IGF1R, PRKAG2, GNB5, PLCE1, ERCC5, PLA2G4C, ITGB1, HPRT1, ERCC1, CTNNB1, IL6, TIAM1, RRAGB, GNG10, SLC27A2, CETN2, ABL2, ARAF, HEXA, CYB5R3, PRKCA, PDE2A, UPRT, S1PR1, WTIP, RASA3, RPA3, GNB4, POLD4, ATM, LIG4, PTK2, PIK3CD, AKT1S1, SMAD7, CSF1, OLR1, RRAGC, BIRC2, WNT3, PPP3R1, GUCY2C, RELA, RAP1A, MCM5, TBK1, MET, MAPK11, POLR2L, STK4, STAG3, TGFB1, GALE, PPP2R5B, PDGFRB, RASA2, LEF1, GNE, PDE3B, FBXO43, RPS6KA3, SORBS1, ADCY6, ILK, KIT, CDC42, ERCC2, PGM3, CA13, PLCG1, ENPP1, SPHK2, NF1, PLCB4, PDGFD, CCNE1, NGF, IL7R, RENBP, PTGS2, TCF7L2, CCND1, NRG1, IKBKG, NT5C2, ENTPD4, RAB5B, MAGI3, FZD9, ELK1, PDE7B, AMPD3, FPR1, RB1, DCK, CA8, PRKACB, RGL1, CANT1, CYB5R2, RBL1, E2F1, SMC1A, RRM1, TSC2, MAGI2, PXN, CPT1C, GNG4, FZD4, ACSL4, RAC2, CAT, CCN2, PLCB1, TGFBR2, PAK4, MRAS, H6PD, AKT3, KSR1, DLG1, POLM, SLC27A1, CBL, WNT3A, NAGK, NGFR, PAK2, FOXO6, PLCB3, PAPSS2, RAC1, FZD2, TCF7, BTC, BMPR2, RHOA, MAPKAPK2, LPAR4, AGAP2, RASAL2, EHHADH, TGFB2, HDAC1, WNT9A, ITPR2, RAB5A, NT5E, WNT16, AMOT, PFN4, SERPINE1, CDC27, RAP1B, MAD1L1, CUL4B, NFATC2, GUCY1A2, WEE1, LATS2, CCNE2, RAG1, SIPA1L2, MAPK14, RICTOR, TALDO1, NRAS, G6PD, ITGB2, SMC1B, TXNRD1, RALB, RRAGD, ETS1, WNT5A, FZD7, NPR2, PPARA, TNF, TEAD2, SHC3, BMP8B, AK5, GFPT2, PPP2CB, ITGA2B, YWHAH, MOB1B, CRKL, PDGFA, PRKAA1, PRKAA2, SCP2, PDGFB, ACTB, GLI2, NPL, GNAO1, PAK3, GNG11, RASGRF1, UGP2, BNIP3, SIPA1, PDE4A, PDGFC, RRAS, WNT6, PPP2R1A, LIG1, CA2, MAPK3, TLN2, DCLRE1C, RAPGEF1, LPAR1, CDC16, CPT1B, FGF2, BRAF, FZD1, TEAD1, PPP3CB, MOB1A, TP53BP2, FYB1, FGFR2, CMAS, DLG4, DLG2, VEGFC, GNAI2, PIK3CA, SIPA1L3, AKT2, HBEGF, FZD8, CMPK1, NME7, ATG12, TYMS
Column: 41598_2017_19010_MOESM15_ESM.xlsx-LN1_vs_LN2-Unnamed_87
Caption: and interactions with the extracellular matrix (ECM) than ZsG cells (Supplementary Tables 7A and **7B**)  Supplementary table 7B

Paper: PMC5792437 (part 36 of 66)
